Paper: PMC4195907
Gene lists read by software from the paper's tables and supplementary files (Rummagene). Names were converted to human gene symbols, whatever the organism studied; row order is not kept.

Column: 12885_2013_Article_4926.nxml--Gene_symbol_other_names
Caption: The CV9**2**  Composition of CV9202NY-ESO-1MAGEC1MAGEC2BIRC5TPBGMUC1
Genes (5): TPBG, MAGEC2, BIRC5, MUC1, MAGEC1
